Paper: PMC11242094
Source: Rummagene, which extracts columns of genes from supplementary tables. Genes are given as human symbols even where the study used another organism, and not in the table's order.

Column: ijms-25-07271.nxml-Table_3-Gene
Genes (7): ABCA1 C3 C9 CFB CFH LIPC VEGFA

Column: ijms-25-07271.nxml-Table_4-Gene
Genes (14): ADAM10 APOE APP BIN1 CD2AP CD33 CLU PICALM PSEN1 PSEN2 SLC10A2 SPI1 TREM2 ZCWPW1
